Gene lists read by software from the paper's tables and supplementary files (Rummagene). Names were converted to human gene symbols, whatever the organism studied; row order is not kept.

Genes (359): MARK4 TNK1 PHKG1 SGK1 WNK4 MAP3K9 PRKCE ACVR2B EPHB6 MAPK8 CDK8 SGK2 PIK3C2G PIP5K1C TXK AXL PDGFRB IRAK3 CAMK2G AURKB CDK11B NEK6 MAPK7 DAPK2 PKMYT1 ERBB2 PDPK1 GRK7 TYRO3 SIK2 STK10 BMPR1B BMP2K PIP4K2B FGFR2 MAP2K4 STK36 MAPK1 PIK3CD MAP4K5 MET NEK1 STK11 WNK2 MAPK10 FLT1 EPHA2 RAF1 MAP2K7 MAP3K10 BUB1 MAPKAPK5 NLK LTK PTK2 EPHB1 MARK3 STK24 MARK1 CAMK2A HCK CSNK1G2 RIPK4 STK17B EPHA8 HIPK3 PAK6 ERBB4 MAP2K3 CDK11A DYRK2 PTK2B ACVR1 PIP5K1A PI4KB CSNK1E FLT4 STK38L PIK3CB WEE1 PTK6 CDK3 MAP3K11 SNRK SIK3 FER KIT INSRR PRKG1 GRK2 MAP3K19 CDK15 ULK1 HIPK1 CLK3 ULK2 LATS2 BMPR1A TTK DDR2 TRPM6 EPHA1 CAMK4 CDK5 RIOK2 BMX MATK SGK3 MAP3K13 SRC CSNK1G3 COQ8B CHEK1 ERN1 PAK2 LRRK2 CLK1 FRK LIMK2 MYLK2 EPHA7 EIF2AK2 AKT1 PRKG2 BRSK1 CDKL1 NIM1K SRMS TESK1 CSK FGFR1 AAK1 MAP3K15 MAP3K20 PKN1 ULK3 NEK9 MERTK NEK3 EPHB2 STK26 FES EPHA4 TIE1 ITK RIOK1 PLK4 SRPK3 MAP3K4 DCLK1 VRK2 CLK2 STK32C CDK9 ROCK2 PDGFRA MAPK9 BMPR2 WNK3 CDKL3 MARK2 MAP2K2 LIMK1 AKT2 ACVR1B CSF1R MAP4K2 CDK4 DAPK3 STK32A NEK4 CDC42BPA TNIK HUNK MAP2K1 IKBKB BRSK2 CAMK2B KDR NEK7 IGF1R CSNK1A1L TSSK3 NTRK3 HASPIN ANKK1 GSK3B TNK2 DSTYK STK35 CAMK1 TBK1 PKN2 PAK1 GRK4 MAPK3 RIPK1 SLK PIM1 ACVRL1 ROS1 PRKCQ CAMKK2 ERBB3 TSSK1B PIK3C2B CSNK2A1 MKNK2 MTOR AKT3 CDK2 FGFR4 MAP2K6 PAK5 MAP3K6 TAOK1 CASK CDK13 MAP2K5 INSR ZAP70 CSNK1A1 COQ8A CDK17 DDR1 CDK18 NTRK1 ROCK1 PIKFYVE NUAK2 MKNK1 MYLK NEK5 NUAK1 EPHA6 STK32B DCLK3 PRKD2 PRKX CAMKK1 PIP4K2C DMPK DCLK2 NTRK2 TLK1 HIPK4 STK16 AURKC PIM3 FLT3 TGFBR1 GSK3A CLK4 CIT CHEK2 FGR CSNK2A2 MINK1 SRPK2 CSNK1G1 PRKCH PRKCI PHKG2 CDKL2 ALK TAOK2 LCK CDC42BPB MYLK4 BRAF CAMK1D FGFR3 PAK3 DYRK1B MAP4K1 IKBKE CDK14 MST1R CAMK1G CDKL5 TEC CDK16 NEK2 OSR1 MAK RET TEK HIPK2 SBK1 CDK7 MAP3K5 PIK3CA EPHA5 EIF2AK1 RPS6KB1 NEK11 SRPK1 MAP3K1 RIOK3 BLK DYRK1A CILK1 MAPK15 PRKCD GRK1 LATS1 MAP3K2 DAPK1 STK17A PIM2 GRK3 STK33 BTK NEK10 CDC42BPG PLK3 AURKA MST1 TAOK3 GAK MAP4K3 PLK1 MYO3A SYK MAP3K3 MAST1 EPHB4 CHUK CSNK1D TGFBR2 PAK4 STK39 MELK TLK2 PLK2 FYN WEE2 MUSK WNK1 PIK3C3 MYO3B ACVR2A PRKD3 MAP4K4 RIPK2 MAPKAPK2 STK3 PRKD1 ABL2 PIK3CG EPHB3 LYN EPHA3 IRAK4 IRAK1 TNNI3K STK25 CAMK2D EGFR
Column: 41421_2020_181_MOESM2_ESM.csv--DiscoveRx_Gene_Symbol
Caption: off-targeting was confirmed by KINOMEscan and BROMOscan assays (Fig. 1c, d and Supplementary Table **S1**)  Supplementary Table S1

Genes (389): MAP2K5 STK10 CDK16 GSK3A IKBKB FLT4 EPHB2 CDK5 SRPK3 MYLK RPS6KA3 WNK3 AURKA AKT3 DYRK1A IRAK4 TESK1 SGK3 NEK1 MAP3K15 CHEK1 CDK19 CDK11B ERBB4 OXSR1 CHEK2 ITK PDGFRB LATS2 NEK2 STK38 MAP3K4 SIK1 INSRR PRKCH BUB1 PIK3C2B MET HASPIN AURKB MAPK15 TYK2 PIK3CD TYRO3 EPHB3 CDKL3 DAPK2 FES PTK6 MAPK7 TGFBR2 AKT2 MAPK6 DCLK1 PDPK1 DSTYK DAPK1 PLK3 CAMK4 ACVR1B KDR CAMK2A ULK2 GSK3B SNRK HIPK4 ERBB3 CAMK1G BRSK1 FGFR2 TAOK3 ULK3 LRRK2 EPHA3 PRKCE SRC NEK5 TLK2 ROCK2 CASK PNCK PRKAA1 EPHA8 BMP2K LCK HCK FGFR3 DCLK3 TRPM6 DCLK2 TNK2 CLK2 CDK15 MST1R GRK7 TEK CDK9 TEC LYN MAP3K7 CILK1 CAMK2D RIOK3 EPHA7 VRK2 SGK1 MTOR EPHB4 FGR MAP2K7 EPHB6 MARK2 COQ8B MAPK10 STK25 PRKACA TBK1 SYK MAPKAPK5 SGK2 FGFR4 CSNK1E MAP4K3 ULK1 AAK1 BTK MARK4 STK38L RIPK4 CDKL2 TTK STK17A PIM3 TAOK2 CLK3 HUNK AKT1 CDK11A MKNK1 HIPK3 MAP3K3 CAMKK1 RPS6KA6 DAPK3 DYRK1B MERTK NEK9 TXK PRKD2 FER MAP3K13 BMX MAP4K2 STK16 PRKCD WNK2 PRKD1 AXL SLK CHUK GRK4 TNK1 NTRK1 LIMK1 MUSK NLK KIT AURKC PKN2 RIOK2 PTK2B PKN1 MAPK12 PIK3C3 MAP4K4 SIK2 WNK4 CDK2 LIMK2 JAK3 CSNK1G3 PIP4K2B ABL2 TAOK1 RIOK1 PKMYT1 MAP3K10 CAMKK2 PHKG1 NEK7 EPHA1 RAF1 WEE1 TSSK1B CDC42BPB CSNK1G2 MAP3K9 CAMK1D ERN1 STK32C ZAP70 IKBKE PRKD3 MAPK14 CDK4 EPHA5 MAPK9 RPS6KB1 RPS6KA5 NEK11 ALK ERBB2 MARK3 CDK14 TSSK3 MAP2K2 TNIK BMPR1B STK32A RIPK2 COQ8A MYO3B MAPK3 PRKAA2 PRKCI TIE1 NEK10 ACVR1 MAPK13 NEK3 MAK PAK5 TGFBR1 RPS6KA4 CDK7 PIM2 EPHA4 RIPK1 MAP3K14 JAK2 PRKG2 STK24 PLK2 EIF2AK2 EPHB1 FGFR1 NTRK3 PAK4 GAK WEE2 MYO3A CSNK1A1 PRKX PIP4K2C MAPK1 STK35 PLK1 IGF1R NUAK1 RPS6KA2 WNK1 LTK CLK1 NEK6 BMPR1A PIP5K1A CIT EPHA6 ANKK1 MAP2K4 MYLK2 MAPKAPK2 MAPK4 BRAF STK3 FRK PRKCQ CDKL5 CAMK1 RPS6KA1 ABL1 PI4KB MAP3K11 CDC42BPA CDK13 TLK1 BLK STK39 EGFR NUAK2 GRK2 EPHA2 CDC42BPG PIK3CA HIPK1 MAPK8 DYRK2 PRKACB DDR2 STK26 PIK3C2G PLK4 CSNK1G1 MINK1 MAP3K5 MAP3K6 STK17B SRMS CLK4 MKNK2 IRAK3 LATS1 FLT3 IRAK1 PAK3 FYN DMPK CSNK2A2 CSNK2A1 PIP5K1C CAMK2G TNNI3K PIKFYVE MAP4K5 CSNK1A1L MYLK4 PIK3CG MELK JAK1 CDKL1 MAP3K1 ACVR2A PTK2 GRK3 MAPK11 SRPK2 HIPK2 PDGFRA MAP2K3 SBK1 MATK PHKG2 BRSK2 PRP4K PIK3CB ROS1 STK4 CAMK2B STK32B CDK3 CSF1R CDK17 RET MAP2K6 STK36 MAP3K19 MAP2K1 EIF2AK1 NTRK2 PAK2 CSK MAP3K20 NEK4 MAST1 ACVRL1 YES1 EIF2AK4 MAP4K1 MAP3K2 MARK1 ACVR2B INSR GRK1 FLT1 PAK1 DDR1 STK11 SRPK1 ROCK1 PRKG1 BMPR2 CSNK1D PIM1 STK33 CDK18 MYLK3 CDK8 MAP3K12 PAK6
Column: 41421_2020_181_MOESM2_ESM.csv--Entrez_Gene_Symbol
Caption: off-targeting was confirmed by KINOMEscan and BROMOscan assays (Fig. 1c, d and Supplementary Table **S1**)  Supplementary Table S1

Paper: PMC7385619
